Paper: PMC7982650 (part 16 of 45)
Source: Rummagene, which extracts columns of genes from supplementary tables. Genes are given as human symbols even where the study used another organism, and not in the table's order.

Column: Data_Sheet_2.xlsx-Table_S6-Unnamed_2
Caption: (Ishigaki et al., 2020). The details of the two GWAS data are provided in **Supplementary Table 1**  Click here for additional data file
Genes (2042): A2M, A4GALT, ABCA3, ABCD4, ABCG1, ABCG2, ABHD17A, ABI2, ABI3, ABL2, ABLIM1, ABO, ABR, ACAP2, ACE, ACKR1, ACKR3, ACKR5, ACR, ACTG1, ACTN4, ACTR1B, ACVRL1, ADA, ADAM10, ADAM15, ADAM17, ADAM32, ADAMTS1, ADAMTS4, ADAMTS5, ADAMTS6, ADAMTS7, ADAMTS9, ADAMTSL1, ADAMTSL2, ADARB1, ADCY4, ADD1, ADD3, ADGRA2, ADGRF5, ADGRG1, ADGRL2, ADGRL4, ADIPOR2, ADIRF, ADM, ADM5, ADPRH, ADRA2B, ADRA2C, AEBP1, AFAP1, AFAP1L1, AFAP1L2, AFDN, AFF1, AFF4, AGRN, AHDC1, AHNAK, AIF1L, AKAP12, AKR1B1, AKT3, ALPK3, ALPL, AMOTL1, AMOTL2, ANGPT2, ANGPTL2, ANK1, ANKDD1A, ANKRD11, ANKRD28, ANKRD36, ANKRD36C, ANKRD40, ANKRD50, ANKRD55, ANKRD65, ANO2, ANXA1, ANXA2, ANXA2R, ANXA3, AOC3, AP2B1, AP2M1, AP2S1, AP3M2, APBB1, APBB2, APCDD1, APLNR, APLP2, APOD, APOL1, APOL3, APOLD1, APP, AQP1, AQP7, ARAP3, ARC, ARGLU1, ARHGAP17, ARHGAP18, ARHGAP20, ARHGAP23, ARHGAP24, ARHGAP26, ARHGAP27, ARHGAP29, ARHGAP31, ARHGAP5, ARHGDIB, ARHGEF10, ARHGEF12, ARHGEF15, ARHGEF17, ARHGEF2, ARHGEF3, ARHGEF7, ARID1B, ARID4B, ARID5B, ARL13B, ARL15, ARL2, ARL2BP, ARL4A, ARMH4, ARRB1, ARRDC2, ARRDC3, ASAP1, ASAP2, ATG16L2, ATN1, ATOH8, ATOSA, ATOSB, ATP10D, ATP11A, ATP13A2, ATP1A1, ATP1B3, ATP2A3, ATP2B4, ATP8A1, ATP8B1, ATXN3, B2M, B3GALT4, B3GNT5, B4GALT5, BAALC, BACE2, BAG3, BAZ2A, BAZ2B, BCAM, BCAP29, BCAR1, BCL6B, BCLAF1, BCR, BDKRB2, BHLHE40, BICD1, BIN3, BMERB1, BMP1, BMP4, BMP6, BMPER, BMPR2, BNIP2, BOC, BOD1L1, BPTF, BRD10, BST2, BTBD10, BTBD19, BTBD3, BTBD6, BTBD7, BTG2, BTN3A2, BTN3A3, BTNL9, C11orf96, C12orf57, C14orf132, C16orf89, C17orf67, C18orf54, C19orf33, C1QTNF12, C1QTNF5, C1QTNF9, C1orf21, C1orf54, C20orf204, C2CD2, C2CD4B, C2orf81, C3orf70, C5orf24, C8orf58, CA2, CA4, CACHD1, CACNA1C, CACNB3, CACNG8, CADPS2, CALCRL, CALD1, CALHM2, CALHM5, CALM1, CALU, CAMKK1, CAMSAP2, CAPN11, CAPN2, CAPNS1, CARD10, CARD16, CARD19, CARD6, CARD8, CASKIN2, CASP10, CASP12, CASP4, CASTOR1, CAV1, CAV2, CAVIN1, CAVIN2, CAVIN3, CBL, CBLB, CCDC102A, CCDC149, CCDC178, CCDC184, CCDC188, CCDC50, CCDC80, CCDC82, CCDC85A, CCDC85B, CCDC88C, CCL14, CCL2, CCL23, CCM2L, CCN1, CCN2, CCND1, CCND3, CCNG2, CCNI, CCNL1, CCNT1, CCNY, CCNYL1, CCSER2, CD109, CD151, CD1D, CD200, CD300LG, CD320, CD34, CD36, CD40, CD55, CD59, CD79B, CD81, CD9, CD93, CDA, CDC37, CDC42, CDC42BPA, CDC42BPB, CDC42EP1, CDC42EP2, CDC42EP3, CDC42EP4, CDC42EP5, CDC50A, CDH13, CDH24, CDH5, CDH8, CDK17, CDK2AP1, CDKN1A, CDKN1C, CDKN2B, CDKN2D, CDR2L, CDYL2, CEMIP2, CEP112, CEP135, CEP68, CETP, CFAP20, CFAP251, CFAP36, CFAP74, CFL1, CHD3, CHD6, CHD9, CHIC2, CHMP3, CHN1, CHRM3, CHST1, CHST12, CHST14, CHST15, CHST3, CHSY1, CHSY3, CIRBP, CLASP1, CLCN3, CLDN5, CLEC11A, CLEC14A, CLEC1A, CLEC1B, CLEC2B, CLEC3B, CLEC4M, CLIC4, CLIC5, CLK1, CLMB, CLSTN1, CMIP, CMPK2, CMTM3, CNKSR3, CNN3, CNOT12, CNOT6L, CNPY4, CNRIP1, CNTNAP3, CNTNAP3B, COL13A1, COL15A1, COL18A1, COL21A1, COL4A1, COL4A2, COL6A2, COL8A1, COX7A1, CPAMD8, CPLX1, CPNE2, CPNE5, CPNE8, CPT1C, CPXM2, CRACDL, CRACR2B, CRBN, CREB5, CREBRF, CRHBP, CRIM1, CRIP2, CRISPLD1, CRK, CRMP1, CRTAC1, CRYBG3, CSF3, CSGALNACT1, CSNK1A1, CSNK1E, CSNK1G2, CSRNP1, CSRP1, CTBP2, CTDSP1, CTDSPL, CTHRC1, CTNNA1, CTNNAL1, CTNNB1, CTNND1, CTTN, CTTNBP2NL, CUBN, CX3CL1, CXCL12, CXXC4, CYB5D1, CYB5D2, CYB5R3, CYFIP1, CYGB, CYP46A1, CYP4B1, CYP4F3, CYTH2, CYTH3, CYTL1, CYYR1, DAB2, DAB2IP, DAPK3, DBN1, DCHS1, DCLK2, DCUN1D3, DDIT4, DDIT4L, DDR2, DDX17, DDX5, DENND11, DENND3, DENND4C, DENND5A, DENND6A, DEPP1, DGKD, DGKE, DGKH, DGKI, DGKZ, DHH, DHRS7B, DIPK1B, DISC1, DKK2, DKK3, DLC1, DLG4, DLL1, DLL4, DMTN, DMWD, DNAAF9, DNAJB4, DNAJC10, DNAJC18, DNASE1L3, DNM3, DOC2B, DOCK1, DOCK4, DOCK6, DOCK9, DOK5, DPP8, DPY19L1, DPYSL2, DPYSL3, DRC11, DSTN, DTD1, DUSP1, DUSP18, DUSP5, DUSP6, DUSP7, DYNC1H1, DYNC1I2, DYNC1LI2, DYNC2H1, DYNC2I1, DYNLL1, DYRK1B, DYRK3, DYSF, E2F4, EBF1, EBF3, ECE1, ECRG4, ECSCR, EDIL3, EDN1, EDNRB, EEF1A1, EEF2K, EFCAB14, EFCC1, EFEMP2, EFNA1, EFNB2, EFNB3, EGFL7, EGFL8, EGFLAM, EGR1, EGR3, EHD2, EHD3, EHD4, EID1, EIF2AK2, EIF4A1, EIF4E3, EIF4G2, EIF4G3, ELAVL2, ELF2, ELFN1, ELK3, ELMO1, ELN, EMCN, EMID1, EML1, EML3, EMP1, EMP2, ENDOD1, ENDOU, ENG, ENPP2, ENTPD1, EOGT, EPAS1, EPB41L4A, EPHA2, EPHA4, EPHB1, EPHB4, EPHX4, EPN2, EPS8L1, ERC1, ERG, ERICH1, ESAM, ESM1, ETS1, ETS2, EVA1B, EVA1C, EXD3, EXOC3L1, EXOC3L2, EXT2, F2R, F2RL3, FABP4, FADS3, FAM107A, FAM110D, FAM111A, FAM124B, FAM133B, FAM13C, FAM167B, FAM171A1, FAM171B, FAM174B, FAM219A, FAM241A, FAM43A, FAM89A, FAM89B, FAP, FAR1, FAT4, FBLIM1, FBLN2, FBLN5, FBN1, FBXL7, FBXW7, FCGRT, FCHO2, FCHSD2, FCN2, FCN3, FERMT2, FES, FEZ1, FEZ2, FGD5, FGD6, FGF12, FGF18, FGF2, FGFR1, FHL3, FHOD1, FILIP1, FILIP1L, FJX1, FKBP10, FKBP1A, FKBP9, FLI1, FLNB, FLOT2, FLRT2, FLT1, FLT4, FLYWCH2, FMNL3, FMO2, FNBP1L, FOLH1, FOS, FOSB, FOSL1, FOSL2, FOXC1, FOXJ2, FOXO1, FOXP1, FRMD4A, FRMD4B, FRMD8, FRY, FRYL, FSCN1, FSTL1, FUS, FUT1, FUT8, FXYD5, FXYD6, FYN, FZD4, FZD6, FZD8, G6PC3, GABARAPL2, GABBR1, GABRB2, GABRD, GABRP, GALNT10, GALNT15, GALNT18, GALNT7, GARRE1, GAS2L1, GAS6, GASK1B, GATA2, GBA2, GBP4, GCC2, GDF3, GDPD3, GDPD5, GFOD1, GFOD2, GGT5, GIMAP1, GIMAP4, GIMAP5, GIMAP6, GIMAP7, GIMAP8, GINM1, GIPC2, GIPC3, GIT1, GJA1, GJA4, GJA5, GJC1, GJC2, GLG1, GLI3, GLS, GLT8D2, GLTP, GMFG, GNA11, GNA14, GNAI1, GNAI2, GNAQ, GNAS, GNB1, GNB2, GNG11, GNG7, GOLIM4, GPAT2, GPIHBP1, GPM6A, GPR146, GPR160, GPR161, GPR3, GPR4, GPR85, GPRC5B, GPX7, GPX8, GRAMD1A, GRAP, GRAPL, GRB10, GRK5, GRPEL2, GSE1, GSN, GSTP1, GTF2I, GUCY1A1, GUK1, GYPC, H1-10, H2AZ1, H3-3A, HABP4, HBEGF, HDAC5, HDAC7, HDGFL3, HECA, HECW2, HEG1, HERC1, HERC2, HERC6, HES1, HES4, HES5, HEY1, HGD, HIC1, HID1, HIF3A, HIP1, HIP1R, HK1, HLA-A, HLA-B, HLA-C, HLA-E, HLA-F, HLX, HMBOX1, HMCN1, HMGB1, HMHB1, HNRNPA2B1, HNRNPA3, HNRNPD, HNRNPH1, HNRNPM, HNRNPU, HOMER3, HOPX, HOXA4, HOXA5, HOXA7, HOXB2, HOXB3, HOXB4, HOXB5, HOXB6, HOXB7, HOXB8, HOXD1, HOXD10, HOXD3, HOXD4, HOXD8, HOXD9, HP1BP3, HPCAL1, HRH1, HS3ST1, HSPA12A, HSPA12B, HSPB1, HSPG2, HTRA1, HTRA3, HVCN1, HYAL2, ICA1, ICAM2, ICAM4, ID1, ID3, IER2, IFI16, IFI27, IFI44, IFI44L, IFI6, IFIT3, IFITM1, IFITM2, IFITM3, IFT57, IGF1R, IGF2, IGFBP3, IGFBP4, IGFBP5, IGFBP6, IGFBP7, IKBIP, IKBKB, IL15RA, IL27RA, IL33, IL4R, IL6ST, IMPG2, INAFM2, INF2, INHBB, INKA1, INKA2, INMT, INPP1, INPP5A, INPP5D, INPP5K, INSR, INTS3, IPO11, IQCJ-SCHIP1, IQCK, IQCN, IQGAP1, IRAG2, IRAK3, IRF1, IRF2BPL, IRF9, ISG15, ISYNA1, ITGA1, ITGA10, ITGA2, ITGA3, ITGA5, ITGA6, ITGA8, ITGA9, ITGB1, ITGB1BP1, ITGB3, ITGB4, ITM2B, ITPKB, ITPKC, ITPR1, ITPR3, ITPRID2, ITPRIP, ITPRIPL2, ITSN2, IVNS1ABP, JAG1, JAG2, JAK1, JAM2, JAM3, JCAD, JDP2, JMJD1C, JPH1, JUN, JUNB, JUND, JUP, KALRN, KANK2, KANK3, KAT6A, KAZN, KBTBD2, KCNC4, KCNE3, KCNJ12, KCNJ2, KCNK6, KCNMB4, KCNN2, KCNN3, KCNQ1, KCNQ2, KCTD10, KCTD12, KCTD15, KCTD9, KDM6B, KDR, KIAA1217, KIAA1549, KIAA1671, KIF17, KIF19, KIF26A, KIF3C, KIFC3, KIRREL1, KIT, KITLG, KL, KLC1, KLF2, KLF4, KLF7, KLF9, KLHL3, KLHL5, KMT2A, KMT2E, KRT27, KSR1, KTN1, LAMA4, LAMA5, LAMB1, LAMB2, LAMC1, LAP3, LATS2, LAYN, LBH, LCA5, LCN6, LDB2, LDHB, LDLR, LDLRAD2, LDLRAD3, LENG8, LEPROT, LHFPL6, LHX6, LIFR, LIMA1, LIMCH1, LIMK2, LIMS1, LIMS2, LIPE, LIX1L, LMBR1, LMBR1L, LMCD1, LMNA, LMO2, LNX1, LOX, LOXL2, LPAR6, LPCAT2, LPP, LRATD1, LRCH1, LRP10, LRP4, LRP6, LRRC32, LRRC34, LRRC3B, LRRC4, LRRC49, LRRC70, LRRC8A, LRRC8C, LRRFIP1, LSMEM1, LTBP1, LTBP4, LTC4S, LTF, LUC7L, LUZP1, LXN, LY6H, LY75, LYL1, LYVE1, MACF1, MAF, MAFF, MAFK, MAG, MAGI1, MALL, MAML1, MAML2, MAML3, MANSC1, MAP1B, MAP1LC3A, MAP2, MAP3K11, MAP3K3, MAP3K6, MAP4, MAP4K2, MAP4K4, MAP4K5, MAP7D1, MAPK11, MAPK3, MARCKS, MARCKSL1, MARK3, MAST4, MATCAP1, MBNL2, MBOAT2, MCAM, MCC, MCF2L, MCTP1, MDFI, MDFIC, ME3, MECOM, MED13L, MEDAG, MEF2A, MEF2C, MEF2D, MEIS2, METTL9, MFAP3, MFNG, MFSD6, MGLL, MGP, MGST2, MGST3, MIB1, MICALL2, MIDEAS, MIDN, MIER2, MINDY2, MINK1, MIS18BP1, MKNK2, MLF1, MLKL, MLLT3, MLLT6, MLXIP, MLXIPL, MMP14, MMP15, MMP16, MMP2, MMP28, MMRN1, MMRN2, MN1, MOB2, MORF4L1, MOSMO, MPDZ, MPHOSPH8, MPPED2, MPRIP, MPZL1, MPZL2, MRC1, MRPL17, MRPL33, MRTFB, MSMP, MSRA, MSRB3, MSX1, MTA2, MTCL2, MTMR2, MTMR9, MTRF1L, MTURN, MTUS1, MX1, MXD4, MXRA7, MYADM, MYCBP2, MYCN, MYCT1, MYH10, MYH9, MYL12A, MYL12B, MYL6, MYLIP, MYO10, MYO1C, MYO1D, MYO5C, MYO6, MYO7B, MYO9A, MYOF, N4BP3, NAA38, NAALADL1, NALF1, NAP1L5, NASP, NAV1, NBEAL2, NBL1, NCALD, NCBP3, NCK1, NCK2, NCKAP1, NCKAP5L, NCKIPSD, NCOA1, NCOA3, NCOA7, NCOR1, NDN, NDRG1, NDRG4, NDST1, NECAP2, NECTIN2, NEDD9, NEIL1, NES, NETO2, NEURL1B, NFAT5, NFATC1, NFATC2IP, NFIA, NFIB, NHERF2, NIBAN2, NICOL1, NID1, NID2, NIPSNAP3B, NKTR, NLGN2, NLK, NLRC5, NLRP1, NOD1, NOL4L, NOP53, NOS2, NOS3, NOSTRIN, NOTCH1, NOTCH4, NOVA1, NOVA2, NOX4, NPDC1, NPHP3, NPIPB5, NPNT, NPR1, NPR3, NPTXR, NPY1R, NR2F1, NR2F2, NR4A1, NRARP, NREP, NRGN, NRN1, NRP1, NRP2, NT5E, NTN4, NUAK1, NUDT4, NUMA1, NUMB, NXN, NXPH3, NYNRIN, OAS2, OAS3, OAZ2, ODF2L, OIT3, OLFM1, OLFML2A, OPCML, ORAI1, ORAI2, OSBPL10, OSBPL1A, OSBPL3, OSBPL5, OSMR, OTUD7A, P2RY1, P3H2, P4HA3, PABPC4L, PACS1, PACS2, PAFAH1B2, PALD1, PALM, PALM2AKAP2, PALMD, PAM, PARP14, PARVA, PARVB, PASK, PBX1, PBX2, PCDH1, PCDH12, PCDH17, PCDHB10, PCDHB15, PCDHB4, PCF11, PCGF2, PCGF3, PCMTD1, PCNX1, PCSK5, PCSK7, PDCD4, PDCL, PDE10A, PDE1C, PDE2A, PDE4D, PDE7B, PDE8A, PDE9A, PDGFB, PDGFD, PDK4, PDLIM1, PDLIM2, PDLIM4, PDLIM5, PDLIM7, PDS5B, PDZD2, PDZRN3, PEA15, PEAK1, PEAR1, PEBP4, PELI1, PER1, PFDN1, PFKM, PGAP1, PGF, PGM2L1, PGM5, PGS1, PHACTR2, PHACTR4, PHC1, PHC2, PHF2, PHLDA3, PHLDB1, PHTF1, PI16, PICALM, PIEZO1, PIEZO2, PIK3C2A, PIK3C2B, PIK3R3, PINK1, PIP5K1C, PITPNA, PITPNC1, PKD1L1, PKD2, PKIG, PKN1, PKN2, PKN3, PKP4, PLA2R1, PLAAT3, PLAC9, PLAT, PLCB1, PLCB3, PLCB4, PLCD3, PLCG1, PLCG2, PLCL1, PLEC, PLEKHA1, PLEKHG1, PLEKHG2, PLEKHG5, PLEKHO2, PLK2, PLK3, PLLP, PLPP1, PLPP3, PLSCR1, PLSCR4, PLVAP, PLXNA2, PLXND1, PMEPA1, PML, PMP22, PNISR, PNMA1, PNMA8B, PNP, PODXL, POFUT4, POGLUT3, POLR2A, POMC, POMP, PPARG, PPFIA3, PPFIBP1, PPIC, PPM1D, PPM1F, PPP1R12A, PPP1R13B, PPP1R14A, PPP1R15A, PPP1R16B, PPP1R9B, PPP2CB, PPP2R2A, PPP3CA, PPP3CC, PPP5C, PPT2, PRAG1, PRCP, PRDM1, PRDM11, PRDM16, PRDM5, PREX1, PREX2, PRICKLE1, PRICKLE2, PRKCH, PRKD1, PRKD2, PRKD3, PRMT1, PRMT2, PRMT2IP, PRND, PROCR, PRR29, PRRC2B, PRRT1, PRSS23, PRTG, PRX, PRXL2C, PSIP1, PSMB9, PSORS1C1, PTBP1, PTBP2, PTCHD4, PTGR3, PTK7, PTMA, PTMS, PTP4A3, PTPN12, PTPN14, PTPN4, PTPRA, PTPRB, PTPRE, PTPRG, PTPRM, PTPRN2, PTPRR, PTTG1IP, PURA, PURB, PXDN, PXN, QKI, QRFPR, QSOX1, RAB11A, RAB11FIP5, RAB13, RAB1B, RAB34, RAB3D, RAB6A, RABAC1, RABEP1, RABGAP1, RABL6, RAC1, RAET1E, RAET1G, RAI14, RALA, RALB, RALGAPA1, RALGDS, RAMP2, RAMP3, RAP2A, RAPGEF1, RAPGEF2, RAPGEF3, RAPGEF4, RAPGEF5, RARB, RARG, RASA4, RASAL2, RASGRF2, RASGRP3, RASIP1, RASL10A, RASSF1, RASSF9, RAVER2, RBBP6, RBFOX2, RBM17, RBM39, RBMS1, RBMS2, RBMS3, RBP1, RBP7, RBPMS, RC3H2, RCAN2, RCBTB2, RCN1, RCN2, RCN3, RDX, RECK, REEP3, RELL1, REP15, RERE, REST, REXO2, RFLNB, RFTN1, RFTN2, RFX1, RFX3, RFX8, RGCC, RGL1, RGL2, RGS12, RGS3, RGS5, RHBDF1, RHOA, RHOB, RHOBTB2, RHOC, RHOJ, RHPN1, RIGI, RILPL1, RILPL2, RIMKLB, RIN1, RIN2, RIPOR1, RNASE1, RNASEH2C, RNF11, RNF122, RNF125, RNF144A, RNF145, RNF38, ROBO4, ROCK2, ROM1, ROPN1L, RPH3AL, RPIA, RPL13, RPL26, RPL32, RPL34, RPL35A, RPL36, RPL37A, RPL7A, RPS15, RPS15A, RPS19, RPS28, RPS3, RPS6, RPS6KA2, RPS8, RRAGA, RRAS, RSAD2, RSF1, RSPO3, RSRP1, RSU1, RTF1, RTL6, RTN4RL1, RUNDC3B, RUNX1T1, RUSC2, RYK, S100A10, S100A13, S100A16, S100A3, S100A6, S1PR1, SAMD14, SAMD8, SAMD9, SAMD9L, SASH1, SAV1, SBF2, SBNO2, SCAMP5, SCARF1, SCD5, SCGB3A1, SCHIP1, SCN4A, SCUBE2, SDR42E2, SEC14L1, SEC62, SELE, SELENOM, SELENON, SELENOW, SELP, SEMA3F, SEMA3G, SEMA4A, SEMA4C, SEMA6A, SEMA6B, SEMA6D, SENP7, SERINC1, SERINC3, SERPINB6, SERPINE2, SERPINH1, SERPINI1, SERTAD1, SET, SETD5, SETX, SFPQ, SFXN3, SGCB, SH2B3, SH2D3C, SH3BGRL2, SH3BP2, SH3BP5, SH3GL1, SH3GLB1, SH3PXD2A, SH3RF3, SHANK3, SHC1, SHE, SHISA2, SHISA5, SHOC2, SIK1, SIPA1L2, SIRAL2, SKI, SKIL, SLC10A6, SLC12A2, SLC12A4, SLC14A1, SLC16A14, SLC1A4, SLC22A17, SLC22A4, SLC25A29, SLC25A36, SLC25A37, SLC26A2, SLC27A1, SLC2A14, SLC2A3, SLC2A4RG, SLC35E4, SLC35G2, SLC38A2, SLC39A10, SLC39A13, SLC41A1, SLC44A2, SLC45A1, SLC45A4, SLC52A3, SLC71A2, SLC75A1, SLC9A1, SLC9D1, SLCO2A1, SLCO3A1, SLFN11, SLFN12, SLFN5, SLK, SMAD1, SMAD6, SMAD7, SMAD9, SMAGP, SMARCA2, SMC4, SMG6, SMOX, SMTN, SMURF2, SNAI1, SNCAIP, SNCG, SNED1, SNRK, SNTB2, SNX25, SNX3, SOCS2, SOCS3, SOCS5, SON, SORBS3, SOS1, SOX13, SOX17, SOX18, SOX4, SOX7, SP6, SPAAR, SPAG9, SPARC, SPARCL1, SPART, SPATA6, SPATC1L, SPG7, SPINK5, SPNS2, SPOP, SPRED1, SPRED2, SPRED3, SPRY1, SPRY2, SPRY4, SPTAN1, SPTBN1, SPTBN5, SPTLC2, SREK1, SRGAP2, SRGAP2B, SRI, SRL, SRP14, SRRM2, SRSF11, SRSF4, SSBP4, SSH1, ST3GAL2, ST3GAL4, ST6GALNAC1, ST6GALNAC3, ST6GALNAC4, STAB1, STAB2, STAG1, STARD13, STARD3NL, STARD9, STAT3, STC1, STC2, STIM2, STING1, STK10, STOM, STON1, STOX2, STRN4, STX2, STXBP1, SULF1, SULF2, SULT1C4, SUN1, SUN2, SUSD6, SV2C, SVIL, SVIP, SWAP70, SYCE1L, SYDE1, SYN2, SYNE1, SYNE2, SYNE3, SYNJ2, SYNM, SYNPO, SYT11, TACC1, TACC2, TACR1, TACSTD2, TAF1C, TAFA5, TAGLN2, TAL1, TAMALIN, TANC1, TANC2, TAOK2, TAX1BP3, TBC1D1, TBC1D10A, TBC1D15, TBC1D4, TBCB, TBCD, TBKBP1, TBX2, TBXA2R, TCEA2, TCF15, TCF4, TCF7L1, TCIM, TCN2, TDRD10, TDRP, TEAD1, TEAD2, TEAD4, TECPR1, TECPR2, TEK, TERF2IP, TES, TESC, TFF3, TFPI2, TGFB1, TGFB1I1, TGFBR2, TGFBR3, TGM2, THBD, THSD1, THSD7A, THY1, TIE1, TIMM22, TIMP2, TIMP3, TIMP4, TINAGL1, TIPE1, TJP1, TJP2, TLCD3A, TLCD5, TLE2, TLE4, TLE5, TLL1, TLN1, TLNRD1, TLR4, TM2D2, TM4SF1, TM4SF18, TMA7, TMC7, TMCC3, TMEM100, TMEM109, TMEM121, TMEM127, TMEM132A, TMEM150C, TMEM165, TMEM178A, TMEM181, TMEM184B, TMEM204, TMEM233, TMEM243, TMEM255B, TMEM273, TMEM43, TMEM44, TMEM50A, TMEM88, TMOD2, TMOD3, TMSB10, TMTC1, TMTC2, TMX3, TNFAIP1, TNFRSF10A, TNFRSF10B, TNFRSF10C, TNFRSF10D, TNFRSF19, TNFRSF1A, TNFRSF4, TNFSF10, TNFSF12, TNK2, TNRC6B, TNRC6C, TNS1, TNS2, TNXB, TOR4A, TOX2, TP53I11, TP53INP2, TPM3, TPM4, TPT1, TRA2A, TRA2B, TRAK1, TRAM2, TRAPPC3L, TRDMT1, TREX1, TRIB2, TRIL, TRIM2, TRIM22, TRIM56, TRIOBP, TRIP10, TRIR, TSC2, TSC22D1, TSC22D2, TSHZ1, TSHZ3, TSPAN12, TSPAN13, TSPAN14, TSPAN15, TSPAN18, TSPAN2, TSPAN3, TSPAN5, TSPAN9, TSPYL4, TTC19, TTC28, TTC7B, TTLL10, TTYH2, TUBA1A, TUBB6, TUG1, TUSC1, TXNIP, U2AF1, UACA, UBE2J1, UBE2Q2, UBR1, UBTD1, ULBP2, UNC5B, UPF3A, UPP1, USHBP1, USP13, USP22, UTRN, UVRAG, VAMP2, VAMP3, VAMP5, VANGL1, VASH1, VASP, VAT1, VAV3, VAX2, VCL, VEGFC, VEZT, VGLL4, VIM, VIP, VOPP1, VPS35L, VPS37B, VPS53, VWA1, VWF, WARS1, WASF2, WDFY1, WDFY3, WDR54, WDR86, WFS1, WNT2B, WSB1, WSCD1, WTIP, WWC2, WWTR1, XAF1, XXYLT1, YBX3, YEATS2, YES1, YPEL2, YWHAB, YWHAE, YWHAH, ZBTB16, ZBTB4, ZBTB46, ZBTB47, ZBTB7A, ZBTB8A, ZC3HAV1, ZCCHC24, ZDHHC13, ZDHHC14, ZDHHC3, ZDHHC8, ZEB1, ZFP36, ZFP36L1, ZFPM2, ZFTA, ZFYVE21, ZFYVE28, ZHX3, ZMAT3, ZMIZ1, ZNF154, ZNF160, ZNF276, ZNF347, ZNF362, ZNF366, ZNF415, ZNF423, ZNF436, ZNF462, ZNF467, ZNF518B, ZNF521, ZNF532, ZNF541, ZNF580, ZNF608, ZNF677, ZNF704, ZNF791, ZNF793, ZNF821, ZNF827, ZNF83, ZNFX1, ZNRF1, ZSCAN18, ZSWIM4, ZSWIM6
